Gene lists read by software from the paper's tables and supplementary files (Rummagene). Names were converted to human gene symbols, whatever the organism studied; row order is not kept.

Genes (16): AURKA, BAG1, BCL2, BIRC5, CCNB1, CD68, CTSV, ERBB2, ESR1, GRB7, GSTM1, MKI67, MMP11, MYBL2, PGR, SCUBE2
Column: 41598_2021_Article_96855.nxml--Genes
Caption: Of the **2**  Correlation between the predicted risk and the genes from the Oncotype DX gene assayAURKAMYBL2MKI67BIRC5CCNB1CD68CTSL2MMP11ESR1GRB7GSTM1ERBB2PGRBCL2BAG1SCUBE2

Paper: PMC8405682
